Paper: PMC12869029 (part 2 of 2)
Source: Rummagene, which extracts columns of genes from supplementary tables. Genes are given as human symbols even where the study used another organism, and not in the table's order.

Column: mmc1.xlsx-LUAD-gene
Genes (380): ABCC12, ABCC2, ACOXL, ACP7, ADAM12, ADAMTS12, ADAMTS4, ADGRF4, ADGRF5, ADGRG3, ADH1B, ADH4, ADM, ADRA1A, AGMO, AHSG, AKAP12, ALX1, AMY2B, ANGPTL4, ANKDD1B, ANO3, ANXA10, ANXA8, ANXA8L1, APCDD1L, ARL14, ATP13A4, BEST3, BMAL2, BNC1, BTBD16, C16orf89, C1QL2, CA4, CACNB1, CALB2, CAPN3, CARD14, CAV3, CCL20, CCNA2, CD109, CD207, CD300LG, CDA, CDH17, CDH2, CDH7, CDHR2, CDKL2, CDKN3, CDX2, CEMIP, CEP55, CFAP95, CHAD, CHIA, CHRNA2, CIDEC, CLDN2, CLEC4F, CLMP, CMKLR2, CNGA3, COL11A1, COL12A1, COL3A1, COL4A3, COL5A2, COL7A1, COX6B2, CPA4, CPAMD8, CPLX2, CPPED1, CPS1, CREG2, CRP, CST5, CTCFL, CTHRC1, CTSH, CTSL, CTSV, CYP24A1, CYP2B6, CYP4B1, CYP4F3, CYP4Z1, DEFB1, DEPDC1, DKK1, DNER, DRP2, DSG3, EGLN3, EN1, ENTREP1, EPGN, EPS8L3, ESYT3, EXO1, F2, FAM177B, FAM184A, FETUB, FGA, FGF12, FGF5, FGFBP1, FIBCD1, FLNC, FOSL1, FOXM1, FST, GABRA2, GAL, GFPT2, GFRA1, GFY, GGH, GGTLC1, GJA3, GJB2, GJB3, GJB4, GLB1L3, GLP2R, GNG4, GPC6, GPR78, GRAMD1B, GREM1, GRIA1, H2AC19, HABP2, HAL, HHATL, HHIPL2, HLF, HMGA2, HOXA11, HOXA13, HOXA9, HOXD10, HS3ST3A1, HSD17B6, HTR3C, ICAM5, IFNE, IGF2BP1, IGFBP1, IGFL1, IGSF9B, IL11, IL1A, IL1R2, IL20RB, INHA, INHBA, INSL4, INSYN1, INSYN2A, IRX2, IRX4, IRX6, ISM2, ITGA5, KCNF1, KCNK5, KHDRBS2, KIR2DL1, KIR3DL2, KLK13, KLK5, KLK6, KLK8, KLRC2, KLRC3, KNG1, KRT14, KRT16, KRT17, KRT6A, KRT6B, KRT6C, KRT81, KRT83, KYNU, L1CAM, LAMA3, LAMC2, LCN1, LGI3, LHX2, LINGO2, LIPK, LOC102724197, LOX, LOXL2, LRRC36, LRRC66, LYPD3, MAD2L1, MAGEA8, MAPK4, MARCHF4, MAS1L, MCM10, MFAP5, MS4A15, MT1A, MT2A, MTMR7, MUC12, MUC2, MUCL1, MYEOV, MYH16, MYOZ1, MYPN, NAMPT, NAPSA, NCAPG, NEFL, NEIL3, NKAIN1, NPSR1, NR0B1, NR1H4, NT5C1A, NTS, NTSR1, NXPE2, ODAPH, P2RX2, PBK, PCK1, PDE10A, PDX1, PEBP4, PI15, PI3, PIGR, PITX1, PITX3, PKIB, PKP2, PLA2G12B, PLA2G1B, PLA2G4F, PLAUR, PLOD2, PLP1, PLPP4, PLPPR1, PNPLA1, POPDC3, POSTN, PPP2R2C, PRSS3, PSCA, PTGDR2, PTHLH, PTPRN, RAB3B, RAD21L1, RAET1E, RAET1G, RAET1L, RASGRF1, RFLNA, RGS20, RHCG, RHOV, RIC3, RNASE10, ROBO2, RPE65, RSPO3, RUMY2, RUMY3, S100A7, S100P, SACK1A, SACK1B, SACK1D, SCG2, SCGB3A1, SCGB3A2, SEC14L3, SEC14L6, SELENBP1, SEMA7A, SERPINA5, SERPINB4, SERPINB5, SERPINB7, SERPIND1, SERPINE1, SFTPC, SFTPD, SH2D5, SH3TC2, SLAMF9, SLC13A5, SLC16A1, SLC16A11, SLC1A6, SLC26A5, SLC2A1, SLC46A2, SLC47A1, SLC4A5, SLC6A15, SLC6A17, SLC7A11, SLCO4A1, SMCO2, SMOC1, SMOX, SNAI1, SNAI2, SNCB, SP6, SPHK1, SPMIP8, SPOCK1, SPRR1B, SPRR3, SPX, STC1, STC2, STEAP1, STEAP1B, STPG3, STRIP2, SULF1, SUSD2, TDRD10, TENM3, TESMIN, TEX15, TFF1, TGFBI, TM4SF20, TMEM130, TMEM158, TMEM213, TMEM63C, TMPRSS11D, TMPRSS2, TNFAIP6, TNS4, TPX2, TRIM10, TRIM15, TRIM29, TRIM40, TRPA1, TWIST1, TXNRD1, UCN2, UGT2B11, UNC5D, UPK1B, VEGFC, VEGFD, VGF, VNN1, VTN, WIF1, WNT7A, WT1, XIRP1, ZDHHC11B, ZNF488, ZNF682, ZNF750

Column: mmc1.xlsx-PAAD-gene
Genes (730): A2ML1, AADAC, ABCC8, ABHD17C, ACAP1, ACSL6, ACTL6B, ADAM29, ADAMTS18, ADAMTSL5, ADARB2, ADCY1, ADGRA1, ADGRB3, ADGRF1, ADGRG2, ADM, ADORA2B, ADPRHL1, AFF3, AGBL4, AGMO, AGR2, AHNAK2, AIM2, AKAIN1, AKR1B10, ALDH3A1, ALDH3B1, ALPP, ALS2CL, AMER2, AMER3, AMPH, ANGPTL5, ANK2, ANKFN1, ANKLE1, ANKRD18B, ANKRD22, ANKRD7, ANKS1B, ANXA10, AP3B2, APLP1, APOBEC1, AQP5, ARL14, ARMH1, ASB4, ASPNAT, ASTN1, ATCAY, ATP1A2, ATP2B3, ATP6V1G2, ATRNL1, AVPR1B, B3GAT1, B3GNT3, B3GNT7, BAIAP2L1, BAIAP3, BARX2, BCAS1, BCL11A, BCL2L14, BCL2L15, BEAN1, BICDL2, BIK, BLACAT1, BMPER, BPIFB4, BSN, BTBD17, C11orf86, C12orf56, C14orf180, C16orf96, C1QL1, C1QTNF4, C1QTNF9, C22orf42, C4orf50, C6orf15, C6orf58, C8orf74, CA12, CA9, CABP4, CACNA1A, CACNA1B, CACNA1I, CACNA2D2, CADPS, CALHM3, CALY, CAMK2B, CAND2, CAPN5, CAPN8, CAPSL, CARMIL2, CATSPER1, CBLC, CCDC158, CCDC188, CCDC92B, CCNA1, CD200, CD300LG, CD36, CD55, CDH10, CDK5R2, CEACAM5, CELF3, CELF4, CEMIP, CERS1, CETP, CFAP95, CFC1, CFD, CFP, CGB5, CGB7, CGB8, CHD5, CHGA, CHGB, CHRM5, CHRNB2, CHST8, CILP2, CIMAP2, CIMIP2C, CIMIP6, CLDN4, CLDN7, CLEC3B, CLEC4F, CLGN, CLIC3, CNGA3, CNKSR2, COL17A1, COL25A1, COX6B2, CPA5, CPEB1, CPLX2, CRABP2, CRB2, CREB3L1, CRHBP, CRIP3, CRYBA2, CST4, CTNNA2, CTSE, CTXN2, CYP2C18, CYP2S1, CYP46A1, CYP4F22, DCT, DDX25, DHH, DHRS9, DISP3, DKK1, DLGAP3, DLX3, DMBX1, DNAI1, DNAJC6, DNASE1L3, DPEP3, DPP6, DSC3, DSCAM, DSCAML1, DSG3, DUOX2, DUOXA2, DUSP26, DYNC1I1, E2F7, ECRG4, EDN2, EFNA2, EFNA4, EFR3B, ELAVL3, ELAVL4, ELF3, ELOVL4, EML5, EML6, EPB41L3, EPHA2, EPN3, EPS8L1, EPS8L3, EREG, ERN2, ERVMER34-1, ESPN, ESRP1, EVPL, F2, FA2H, FAM107A, FAM110D, FAM135B, FAM163A, FAM184A, FBLL1, FBXL16, FEV, FFAR3, FHL1, FMN2, FNDC5, FOXL1, FOXN4, FOXQ1, FRRS1L, FTCD, FUT2, FUT3, FUT6, FYB2, GABRB1, GALE, GALNT16, GALNT5, GALNT6, GALNT8, GALR1, GAS2L2, GBP5, GCK, GCKR, GCNT3, GDAP1L1, GFRA2, GFUS, GHR, GHRHR, GJB3, GJB4, GJB6, GKN2, GNAO1, GNG2, GNG4, GPLD1, GPR142, GPR148, GPR15LG, GPR35, GPR78, GPR87, GPRC5A, GPX3, GRAP2, GREB1L, GRIA1, GRIA2, GRIA3, GRIK2, GRIK5, GRM4, GSDMB, H2BC17, H2BC18, H3C10, HAO1, HAP1, HAS3, HAVCR1, HCAR1, HES2, HFM1, HK2, HKDC1, HLF, HMGA2, HMGCLL1, HOXC11, HPCA, HPDL, HPGD, HS3ST1, HS3ST4, HS6ST3, HSD11B2, HSD17B2, ICAM5, IGF2BP2, IGFL3, IGSF9, IL1R2, IL20RB, IL31RA, INA, INAVA, INSM1, INSYN1, IQANK1, IQGAP3, IQSEC3, ISL1, ITGA3, ITGB4, ITGB6, JPH3, JPH4, KCNA1, KCNA4, KCNA5, KCNA6, KCNA7, KCNB1, KCNB2, KCNC1, KCNC2, KCNH6, KCNJ11, KCNJ6, KCNK1, KCNK16, KCNK17, KCNK3, KCNMB2, KCNN4, KCP, KHDRBS2, KIAA0319, KIAA0408, KIF1A, KIF5A, KIF5C, KLF5, KLHDC7B, KLK5, KLK7, KPNA7, KRT14, KRT16, KRT17, KRT19, KRT222, KRT6A, KRT6C, KRT7, KRT78, KRT9, KRTCAP3, LAD1, LAMA3, LAMB3, LAMC2, LCN6, LEMD1, LFNG, LGALS4, LGI3, LHB, LHFPL4, LIFR, LINGO3, LIPE, LIPK, LIPM, LONRF2, LPCAT4, LRRC2, LRRC4B, LRRC8E, LRRN2, LRRN3, LY6D, LY6G6C, LYPD2, MALL, MAMLD1, MANSC4, MAP2, MAP3K15, MAP6, MAPK10, MAPK4, MAPK8IP1, MAPK8IP2, MARCHF4, MCOLN3, MELTF, MET, MGAT4C, MISP, MKRN2OS, MMP1, MMP28, MOGAT3, MPPED1, MPZ, MROH6, MROH9, MS4A4E, MSLN, MST1R, MTMR7, MTUS2, MUC1, MUC16, MUC17, MUC21, MUC5AC, MYEOV, MYH16, MYL7, MYT1, NANOS1, NAP1L2, NAP1L5, NAT16, NCAM1, NECAB2, NECTIN4, NEFM, NEUROD1, NEXMIF, NFASC, NKAIN1, NKX2-2, NLGN1, NMU, NOL4, NOVA1, NOVA2, NPAS4, NPR1, NQO1, NR0B1, NRCAM, NRG2, NRSN1, NRXN1, NTF4, NTMT2, NUPR2, NXNL2, OCM, OGDHL, OPRD1, OR13A1, OR2B6, OR4D1, OTOGL, OTX1, OVOL1, PABPN1L, PACSIN1, PADI1, PADI3, PAK3, PAX6, PCBP3, PCDH10, PCDH15, PCDHB4, PCP4, PCSK1, PCSK1N, PCSK2, PDE3B, PDZD4, PEG10, PHACTR1, PHF24, PHLDA2, PHYHIPL, PI3, PIK3C2G, PITX1, PKP1, PKP3, PLA2G10, PLA2G2F, PLAC8, PLD5, PLEC, PLEK2, PLEKHN1, PLPP2, PNMA3, PNMA8C, POMC, PPARG, PPM1E, PPP1R14D, PPP1R1A, PPP4R4, PRB2, PRELID2, PRLHR, PROK2, PRR15, PRR18, PRRT1B, PRRT4, PRSS21, PRSS22, PSAPL1, PSCA, PTK6, PTPRH, PTPRN, PTPRR, RAB25, RAB39B, RAB3C, RADX, RAPGEFL1, RASD1, RBP3, RBP5, REELD1, RET, RFPL2, RFX6, RHCG, RIMBP2, RIMS2, RIMS4, RIPPLY2, RNF223, RNF39, RP1L1, RPTN, RTN1, RTN4R, RUNDC3A, RXRG, S100A14, S100A2, S100A4, S100A6, S100P, S100Z, SACK1A, SACK1H, SAPCD2, SBK2, SCG2, SCG3, SCG5, SCGN, SCML4, SCN3A, SCN3B, SCN4A, SCNN1A, SCRT1, SDCBP2, SDK1, SDR16C5, SEC14L5, SEMA3G, SEPTIN1, SERINC2, SERPINA10, SERPINB3, SERPINB4, SERPINB5, SEZ6, SEZ6L, SFN, SFRP1, SFTA2, SFTPA2, SH2D3A, SH3GL2, SHISA7, SHISA8, SIM2, SLC12A1, SLC13A5, SLC16A3, SLC29A4, SLC2A1, SLC35F1, SLC35F3, SLC35F4, SLC39A4, SLC6A17, SLC6A4, SLC7A10, SLC7A14, SLC8A2, SLC8A3, SLCO4A1, SLCO5A1, SLIT1, SLITRK2, SLPI, SLURP1, SNAP25, SNAP91, SNCB, SNTG2, SNX22, SOCS2, SORCS1, SOX17, SOX21, SPAG6, SPATS1, SPDEF, SPINK13, SPINK2, SPINK7, SPMIP11, SPRR1A, SPRR1B, SPRR2A, SPRR2D, SPTB, SPTBN4, SRSF12, SSTR2, SSTR3, ST18, ST6GALNAC1, ST8SIA3, STAP2, STARD6, STAT4, STPG4, STX19, STXBP5L, STYK1, SVOP, SYNGR4, SYT10, SYT14, SYT4, SYT5, SYT7, SYT8, TACR1, TAFA1, TAFA4, TAGLN3, TAL1, TBX15, TBX6, TCEAL2, TCEAL5, TDRD10, TDRD9, TINAG, TJP3, TM4SF1, TMC5, TMC7, TMEM132D, TMEM139, TMEM145, TMEM178B, TMEM179, TMEM196, TMEM213, TMEM271, TMEM63C, TMEM92, TMOD1, TMPRSS11E, TMPRSS4, TNFSF9, TNNT1, TNR, TNS4, TRIM31, TRIM54, TRIM9, TSPAN1, TSPAN15, TSPAN7, TSPAN8, TSPEAR, TST, UCHL1, UCN3, UGT1A1, UGT1A10, UGT2B7, UNC5D, UNC79, UNC80, UPB1, UPK2, VEGFD, VGF, VILL, VSIG1, VSIG2, VWA5B2, VWC2L, WNK3, WNT7A, WNT9B, XDH, XKR4, XKR7, XKR9, ZBTB32, ZCCHC18, ZDHHC22, ZFR2, ZG16B, ZNF157, ZNF488, ZNF536, ZNF831, ZSCAN1

Column: mmc1.xlsx-ACC-gene
Genes (961): A3GALT2, ABCA3, ABCA4, ABCA9, ABI3, ABTB3, ACADL, ACAT2, ACKR3, ACLY, ACP5, ACTG2, ACVRL1, ADAM12, ADAMTS1, ADAMTS12, ADAMTS14, ADAMTS19, ADAMTS2, ADAMTS4, ADAMTS5, ADGRD1, ADGRE5, ADGRG3, ADGRV1, ADM2, ADRA1A, ADRA2C, AFAP1L1, AFF3, AFMID, AGRN, AIM2, AKAP12, AKAP5, ALDH1L2, ALDH2, ALOX15B, ALPK2, ALYREF, AMY2B, ANG, ANGPTL4, ANK1, ANLN, APBA1, APOBEC3A, AR, AREG, ARHGAP40, ARHGEF2, ARID5A, ARL4A, ARL4C, ARMCX4, ARPC1B, ARPC2, ARSJ, ASPG, ASPM, ATAD2, ATF3, ATP1A3, AURKB, AXDND1, B3GNT3, B3GNT5, BAALC, BARX2, BATF, BATF3, BBS12, BCAT1, BCL2A1, BCL2L14, BCO2, BDH2, BDKRB1, BDKRB2, BEX1, BEX2, BIK, BIRC5, BLM, BMAL2, BRCA1, BUB1, BUB1B, C11orf42, C13orf46, C16orf89, C18orf54, C19orf38, C1QL2, C1QTNF12, C1QTNF2, C1QTNF7, C7, C8orf74, CA12, CACNA1E, CACNB3, CADM3, CALB2, CASP5, CBR3, CBX2, CCDC102B, CCDC74B, CCDC78, CCDC88C, CCL18, CCL20, CCN1, CCN5, CCNA2, CCNB2, CCR10, CD164L2, CD248, CD6, CD72, CDC20, CDC25A, CDC45, CDC6, CDCA2, CDCA5, CDCA7, CDCA8, CDCP1, CDH23, CDK1, CDKN2A, CDX1, CEACAM4, CEMIP, CEMIP2, CENPA, CENPF, CENPI, CENPM, CEP55, CERCAM, CERS1, CFAP298-TCP10L, CFAP45, CFAP57, CFAP70, CFAP91, CFAP99, CGAS, CGREF1, CHEK1, CHGB, CHI3L1, CHRDL2, CHRNA1, CHRNA5, CHST6, CIMAP1B, CIMAP3, CIMIP6, CIP2A, CKAP2L, CKM, CKS1B, CLDN7, CLIC4, CLMB, CLMP, CLSPN, CMTM2, CNGA1, CNKSR1, CNTNAP1, CNTNAP2, COCH, COL11A1, COL16A1, COL1A1, COL1A2, COL2A1, COL3A1, COL4A1, COL4A2, COL4A6, COL5A1, COL5A2, COL5A3, COL6A2, COL6A3, COL7A1, COL8A1, COL9A3, COLEC10, CORO2B, COTL1, COXFA4L3, CPA2, CPNE2, CPNE5, CPO, CRACD, CRACR2A, CREB5, CRIP3, CRYBB2, CRYM, CSF3, CSGALNACT1, CSRP2, CTHRC1, CTRB1, CTSA, CX3CR1, CXCL1, CXCL11, CXCL14, CXCL2, CXCL3, CXCL8, CXCR1, CXCR2, CYP11B1, CYP24A1, CYP3A4, CYP3A5, CYP3A7, CYP4F11, CYSRT1, CYSTM1, DACT2, DCBLD2, DCSTAMP, DDAH2, DDIAS, DDN, DENND2A, DEPDC1, DEPDC7, DERL3, DIAPH3, DISP3, DLG2, DLGAP5, DMGDH, DMTN, DNAH10, DNAI1, DNAI3, DNAI7, DNAJC22, DNER, DOCK3, DPYSL5, DSC3, DTL, DUSP26, DUSP5, DUSP6, DYNLRB2, DZIP1L, E2F2, E2F7, E2F8, ECT2, EFEMP2, EFNB2, EFS, EGFL6, EGR1, EGR3, EGR4, EHBP1L1, EID3, EIF4EBP1, EIF4EBP3, ELN, ELOVL7, EMB, EMILIN1, EMILIN2, EMP1, ENPEP, ENTPD8, ENTREP3, ERFE, ERMN, ESCO2, ETV7, EVC2, EVX1, EXO1, EYA1, F2RL3, F5, FABP5, FABP6, FAM111B, FAM151A, FAM167A, FAM171A2, FAM178B, FAM43B, FANCD2, FANCE, FAP, FASN, FBLN1, FBXO2, FBXO39, FEN1, FERMT1, FEZF1, FFAR2, FGF10, FHL3, FKBP1B, FN1, FOLH1, FOS, FOSB, FOSL1, FOXA1, FOXC2, FOXD1, FOXD4, FOXL1, FOXM1, FPR2, FRMD4A, FUOM, FUT1, G0S2, GADD45A, GALNT6, GAP43, GAREM2, GBX2, GDF10, GDF2, GFI1, GGT5, GJA3, GJC1, GJC2, GLT1D1, GLUL, GMIP, GNG7, GOLGA6L7, GOLT1A, GPC3, GPC6, GPD2, GPR153, GPR161, GPR22, GPR84, GPSM2, GPT, GREM1, GRIA3, GRID2, GRIK4, GSDMD, GTSE1, H1-4, H2AC8, H2BC11, H3C2, H3C3, H4C11, HAS1, HASPIN, HBA2, HBB, HCAR1, HCAR2, HES4, HEY1, HHATL, HHIP, HHIPL2, HIC1, HIC2, HJURP, HK3, HLX, HMGA1, HMGA2, HMGCS1, HOGA1, HOPX, HOXC12, HOXC13, HOXD1, HOXD13, HPDL, HROB, HS3ST1, HS6ST2, HSPA6, HTR1D, HTR1F, HTRA3, HUS1B, HYAL4, ICAM1, IER3, IFITM3, IGDCC3, IGF2BP1, IGF2BP2, IGF2BP3, IGFBP6, IGSF11, IL12A, IL12RB2, IL13RA2, IL18RAP, IL27RA, IL31RA, IL32, IL4I1, IL6, IL9R, IMPDH1, INSC, INSYN2B, IQGAP3, IRF7, IRX5, ISL1, ISLR, ITGA2B, ITGA6, ITGB3, ITGBL1, ITPRIPL1, JDP2, JPT1, KAZALD1, KCNG1, KCNG2, KCNJ4, KCNMB4, KCNT2, KCTD16, KDM7A, KIAA1614, KIF14, KIF15, KIF18A, KIF18B, KIF23, KIF26A, KIF26B, KIF2C, KIF4A, KIF6, KIF7, KIFC1, KLF15, KLF5, KLHDC8A, KLHL14, KLHL31, KLHL38, KLK10, KPNA2, LAMA1, LAMA2, LAMA4, LAMC1, LAMP3, LBR, LBX2, LCN1, LHB, LIF, LILRA5, LILRA6, LILRB3, LIN7A, LMNB1, LMOD1, LMX1B, LOXL2, LPA, LPAR1, LPAR2, LPAR4, LPL, LRFN4, LRRC17, LRRC3B, LRRC8E, LRRK1, LTBP2, LUM, LY6D, LYNX1, LYPD1, MAD1L1, MAFB, MAFF, MAGEE1, MANSC4, MAOB, MAP4K4, MAPK12, MAPK15, MARVELD1, MASP1, MATN3, MC3R, MCEMP1, MCHR1, MCIDAS, MCM10, MCM2, MDFI, MEDAG, MEFV, MEGF6, MEIS1, MELK, MEOX2, MEST, MFAP2, MFAP5, MFHAS1, MFSD2B, MGAM2, MGARP, MGAT4C, MGAT5B, MICAL1, MICAL2, MISP, MKI67, MLKL, MLNR, MMP1, MMP10, MMP12, MMP14, MMP19, MMP9, MPP2, MPP7, MRC2, MROH7, MST1R, MT-ATP6, MT-ATP8, MT-CO1, MT-CO2, MT-CO3, MT-CYB, MT-ND2, MT-ND3, MT-ND4, MT-ND4L, MT-ND5, MT-ND6, MT1M, MTFR2, MTHFD2, MUC16, MX2, MXD1, MYBL2, MYBPC2, MYBPH, MYC, MYEOV, MYL4, MYO1B, MYO1G, MYRIP, NABP1, NACAD, NALF2, NAP1L2, NAV1, NAV2, NCAPH, NCBP2L, NDRG4, NEIL3, NEK2, NET1, NEU4, NHS, NID1, NKD1, NLGN3, NME5, NMU, NOX4, NPAS3, NPW, NQO1, NR0B1, NR1H3, NR1I3, NR4A2, NRG2, NRGN, NRN1, NRXN1, NSMF, NTMT2, NTN5, NTRK1, NUDT12, NUF2, NUPR1, NXN, NYNRIN, OAS2, OAS3, OBP2B, ODAM, OLFML2B, OMG, OR2I1, OR7D2, ORC1, OSM, P2RX5, P2RX6, PAK5, PALM, PAPPA, PAX6, PBK, PCDH7, PCLAF, PCYT1B, PDE3A, PDE3B, PDE4D, PDE5A, PDGFRB, PDGFRL, PDLIM1, PDLIM3, PDLIM4, PGD, PGGHG, PHC2, PHETA1, PHETA2, PHGDH, PI15, PI16, PIF1, PIGZ, PIK3R1, PILRB, PITX2, PITX3, PKD1L2, PKD2L1, PKN3, PKP1, PLA2G5, PLAC1, PLAG1, PLAUR, PLCL1, PLD4, PLEK2, PLEKHG2, PLK1, PLOD1, PLXDC1, PODN, PODNL1, POLQ, POPDC1, POPDC3, POU5F1, PPL, PPP1R14C, PPP2R2B, PPP2R2C, PRDM8, PRELID3A, PRKG1, PRLR, PROSER2, PRR11, PRR15, PRR7, PRSS23, PRSS3, PRSS35, PSCA, PSMC3IP, PTGIR, PTGS2, PTK6, PTK7, PTX3, PXDN, PYCR1, PYY, RAB42, RAB7B, RAC3, RACGAP1, RAD21L1, RAD51, RAD51AP1, RAD54L, RAI2, RARRES2, RASD1, RBM8A, RBP4, RCN1, RCN3, REEP6, REG3G, RELB, RELT, RETREG1, RFTN1, RFX8, RGS1, RGS17, RGS20, RHBDF1, RHBDL2, RIIAD1, RNASE10, RNF180, ROPN1B, ROPN1L, RP1, RPL39L, RRM2, RTKN2, RUMY2, RUMY4, RUNX2, RYR1, S100A14, S1PR5, SACK1D, SAG, SAMD12, SBK1, SCARF2, SCD5, SCO2, SCT, SDS, SEMA3A, SEMA4G, SEMG1, SERPINE1, SERPINI1, SFN, SGO1, SGO2, SH2D2A, SH2D4B, SH3GL3, SH3PXD2A, SHANK2, SHB, SHCBP1, SHOX2, SIGLEC5, SIPA1L2, SIX1, SIX2, SLC11A1, SLC12A8, SLC16A9, SLC17A9, SLC1A5, SLC20A1, SLC26A9, SLC27A2, SLC2A3, SLC30A10, SLC30A2, SLC35D3, SLC35F2, SLC4A1, SLC51A, SLC7A1, SLC7A2, SLC7A5, SLC7A7, SLCO4C1, SLFN11, SLITRK4, SLPI, SMC1B, SMIM10L2A, SMIM38, SMIM45, SMPDL3B, SMTN, SMTNL2, SNAI1, SNCG, SOCS3, SORCS1, SOWAHA, SOX9, SP8, SPAG17, SPATA4, SPC24, SPC25, SPEF1, SPEF2, SPHK1, SPINT1, SPNS3, SPP1, SPRR2D, SQLE, SRGN, SRPX2, SSMEM1, SSPN, SSTR1, SSTR5, ST8SIA4, STARD4, STEAP1, STEAP1B, STEAP2, STEAP3, STK31, STK32A, STMN1, STON2, STRC, STYK1, SUCNR1, SULF1, SUMO4, SUSD1, SV2A, SV2C, SYCP3, SYN1, SYNGR4, SYTL1, SYTL5, TACSTD2, TAP2, TBX15, TBX18, TBX2, TCIM, TDRD12, TEAD3, TEAD4, TET1, TEX101, TFAP2A, TFCP2L1, TFRC, TGFB1I1, TGFB3, TGFBR3L, TGIF2, THBS1, THBS2, THRB, THSD8, THY1, TICRR, TIGD4, TIMP2, TK1, TM4SF19, TMEM119, TMEM130, TMEM150C, TMEM156, TMEM200B, TMEM232, TMEM44, TMEM45B, TMEM54, TMEM61, TMEM71, TMEM74, TMEM92, TMEM97, TMIGD3, TMPPE, TMSB10, TNFRSF19, TNFRSF9, TNFSF13B, TNIP3, TNNT1, TOP2A, TOR4A, TOX, TP53I3, TPBG, TPX2, TRABD2A, TRAM2, TREH, TRHR, TRIM31, TRIM46, TRNP1, TSKU, TSPAN10, TSPAN4, TTC6, TTK, TUBB2A, TUBB6, TYMP, TYMS, UBE2C, UBE2T, UGT1A7, UHRF1, USP2, UTS2, VASH2, VEGFC, VEPH1, VMO1, WARS1, WDR76, WIPF1, WNK3, WT1, ZBP1, ZFP36, ZFYVE28, ZMAT1, ZNF423, ZNF483, ZNF540, ZNF695, ZNF835, ZNF90, ZSCAN4, ZWINT, ZYG11A
